Paper: PMC13811853
Source: Rummagene, which extracts columns of genes from supplementary tables. Genes are given as human symbols even where the study used another organism, and not in the table's order.

Column: 41388_2026_4041_MOESM2_ESM.xlsx-PIM001M-gene_name
Genes (905): ABO, CALB2, LEF1, TG, GFRA3, FGD6, EPHA6, ARC, PLAT, COL7A1, PDZK1IP1, SLC31A2, UBAP1L, CHI3L2, CPA4, COL1A1, COL11A2, SPECC1, ANGPTL5, F3, ALS2CL, SRGAP1, SLC22A4, AARD, PHKG1, ARHGEF40, PTPRM, PGBD5, PRELP, OAS1, CXCL5, ANP32D, RNF207, DHX58, PALLD, SLC26A9, ZNF704, TBX1, COL12A1, CYRIA, RIGI, POTEF, CTSF, SLC8B1, HLA-F, CEMIP, SLC28A3, IFIT3, IL18BP, C16orf46, C3, INHBA, PGM2L1, FZD10, ENHO, H4C4, CNTNAP3, HERC5, FOLH1, H4C2, NFKBID, HPDL, RNF152, BCL2A1, ZC3H12A, RSKR, SOD2, PSMB9, COL20A1, TAMALIN, SEMA3C, CHST11, IRS1, PAQR8, GABRE, ASCL2, PSMB8, NAALADL2, IGFBP5, MYEOV, COXFA4L3, TTYH1, ANXA3, SPTBN5, AXIN2, ELF5, TROAP, RBP4, KCNS1, RGS20, CALML5, CRABP1, GSDMC, H1-2, ALKAL2, H2BC9, DOK5, ELL2, PIEZO1, PDGFRA, KLHL5, ADAMTS9, IFI27, SLC34A2, CCNJL, FYB1, GFRA1, TNC, TAP2, SMPX, CCL2, HLA-B, SHFL, EGR2, DDX60L, DCAF4L1, ETV5, ADRA1A, GRIA3, PPP1R18, IL18, TSHZ2, SAMD9, JAG1, RASSF4, CARMIL2, CEL, RNF182, MAMDC2, SLC22A13, AGAP2, COL9A1, GRIN2D, SULF1, B3GNT9, MT1F, STAT5A, NNMT, FHL1, IGSF21, LY6G5B, PTGFR, SLC7A11, DOK3, SEMA3A, NUDT10, VNN1, IGSF1, IL15RA, CLIP4, ALDH3A1, MXRA5, VNN2, OSMR, ACADSB, MROH6, CHRM1, NLRC5, TRIM17, PLAU, VWA5B2, H2BC13, CIITA, MAPK11, GJA5, SPAG1, SAP25, ABCG2, XDH, CCDC68, CD68, CAPN6, ELAVL3, FOLR1, KMO, GJD2, TRIM66, B4GALNT3, GDF5, SHB, YJEFN3, GBP3, DLX2, FRAS1, APOL3, LTF, MYRFL, TMEM44, IFI35, RUNX2, C2CD4B, CARMIL3, CEACAM19, NCOA7, SLIT2, TRAF3IP3, BBOX1, CLCF1, ZG16B, ERP27, DPYSL5, TMC7, CD8B2, ISG15, FAXDC2, PLAAT3, PLEKHA4, ZMYND15, EPHX3, SGPP2, HSH2D, CSAD, TRAF1, PABPC1L, ITGB6, LAMA1, SAA1, WNT7A, CACNB4, PPP1R1A, IL15, KITLG, CTNND2, PRSS33, PTAFR, PDE10A, DENND3, H2AC12, STEAP2, CENPV, SMCO2, NCEH1, B2M, NPIPB3, RSAD2, C2CD4A, KIF21B, FOSL1, H2AC13, H2AC20, C5orf46, ERAP1, PPP1R14C, NCAN, TLR3, SOCS3, TGFBR3, DKK3, LIF, FAM20C, CHRNA10, PRKCQ, REEP2, NDP, GNG7, FAM135B, PHLDB2, SYNGR1, BEST1, OXTR, DPM3, IFI16, MYO1B, H1-5, PPP1R14A, SLC26A6, ZNF331, IFFO1, DUSP4, ALPK3, FBXW10B, MICALL2, COL8A1, PVR, ACAN, ADSS1, LSP1, OTOP1, DUSP10, QTGAL, IFI44L, CXCL14, ANXA8L1, TNFSF9, TNFRSF25, PLEKHB1, PLXDC2, SLC28A1, LAT, VEGFC, CPT1B, CMPK2, SAA2, LIPH, GNG4, PARP14, GLIS3, CD44, CACNB1, CPXM2, CSKMT, ELAPOR1, NPIPB4, MT1H, ATP13A5, H2AC11, TRIB1, LTBP2, ETV7, FBN2, DNAH5, SULT1E1, BTN3A1, FMO2, TMEM106A, CHST2, SLC6A2, PLCL1, RAB42, EMP3, UBA7, TUBAL3, MATN2, DCHS2, TNFAIP8, TRMT112, SGCD, MROH9, ITGBL1, TM6SF1, ADAMTS12, CCDC17, TGFBR2, SP100, LRRC7, BRICD5, SLC2A11, BTBD19, IFIT1, FAM78B, IFIH1, TNF, TYMP, SERPINE1, GARIN1A, LENG8, CMTM5, PNLDC1, ANXA8, EMILIN3, RUBCNL, ATP2A1, PLLP, TRIM38, COCH, CYP24A1, PTX3, MMP13, CCDC9B, CXCL10, SLC5A6, ITGB3, C5AR1, LAMP3, WSCD2, FBXW10, PTGER4, SCG5, TLR2, NHLH1, H3C12, FMO3, CYP1B1, FILIP1L, NRTN, SH3RF2, SLC22A3, LAMC2, RGCC, EDN2, TPST1, H3C13, APOL6, RHBDL2, PLA2G4E, DND1, BCL2L14, RASD1, POU3F1, ISLR, RPS3, SERPINB8, RDH10, RELB, H4C13, CHRD, BTN3A3, DPP4, KIT, SAMD14, INPP4B, CDH2, SALL2, RUNDC3B, ABL2, UBD, OASL, ACTA1, HIF3A, LGR6, C1S, GATA6, ADAM19, STX11, COL6A6, PCED1B, NCALD, LINGO2, AMPH, PARP9, EGR3, NREP, PLA2G4C, H1-4, RAB31, SUSD4, BDNF, IL6, BATF2, H2BC18, SNTB1, ANO9, SORBS1, PDLIM7, ALOX15B, CDH19, SERPINA3, PLK3, CEP72, GABBR1, PCDHGC4, ZFP57, ADAMTS16, PLXDC1, APOBEC3B, MEGF6, RAB4B, ANKRD33B, BIRC3, H4C3, MAMDC4, AXL, KCNT2, WDR97, ROPN1, DNAH17, ECM1, SRPX, ZNF850, FZD2, LANCL1, CYBRD1, FMOD, TRPV1, CCL20, EPHA4, AGAP5, ITGA4, RPL3L, MGP, ITGA3, DNASE1, EFNA1, TNFRSF6B, SERPINB9, RAPGEF3, RIPK2, ENPP1, SMARCD3, REC8, C1R, LAMB3, SP110, DUSP19, RPL18A, FBLN5, EFEMP1, IL23A, ZEB2, SLC22A1, ADAMTS14, TNFSF10, OLAH, WDR90, ATP6V1C2, TLR4, SLITRK6, PARP12, IRF7, PRSS23, S1PR3, FAM20A, CD8B, IER5, PLEKHS1, MAOB, XKR4, H2AC16, GFI1, TNFAIP3, SLC27A6, CADM1, RAMP1, HAPLN1, PDGFB, LFNG, TIMP1, TNFRSF11B, GRIK5, ODAM, APIP, ACTBL2, ITM2A, ECRG4, ATP1B2, AMIGO2, GRIA2, C1orf115, MMP7, P3H2, TRAPPC6A, PATL2, SLC6A20, H4C1, DDX60, LRP1B, GBP1, ASPNAT, PDZRN3, SAMD9L, TLR6, SLC60A2, H2AC17, PKIA, NKX3-1, GSTM1, NOG, OAS3, COL2A1, NUDT11, NEGR1, PPARG, RPL10, SLC12A1, GABRR2, TTN, PRSS56, INSIG1, CXCL3, ANXA1, ROPN1B, RASL12, SLC23A3, IGSF23, FXYD5, IFIT2, AFF3, CRISPLD1, SDR16C5, PDE3B, LGALS3BP, CAV1, EPS8, CD274, CYP2D7, MAGEH1, FADS3, USP51, ABLIM3, PCDH17, IL4R, SCGB3A1, C14orf132, SPRED3, TRPV6, H3C2, KRT5, RTKN2, BPIFB1, H1-3, C2CD4D, PCDH11X, NRARP, S100B, RFTN1, KLHDC8A, NECAB1, ERAP2, WNT6, PIK3R6, HAS3, RNF222, ID4, STPG3, ADAM8, NFKBIZ, CADM2, C2orf72, TMEM41A, MAFA, GASK1A, PI3, NKX3-2, OAS2, SCN1A, IGFBP4, ANKLE1, PLSCR1, FAP, TMOD1, ITIH4, WFDC3, SMO, NOCT, CYP2U1, CXCL1, GLYATL3, DACH2, KRT83, JAM2, DHCR7, ADGRF4, SPOCK1, CCDC80, MAP2K6, HAP1, OPRD1, RHOBTB1, LBHD1, GATA3, LTB, CXCL6, PTPRB, RND2, SOCS1, GPR176, SLC25A37, KDR, ITGB7, HOXB13, WFDC2, A4GALT, SELENOP, PTRHD1, AOC2, H1-6, GPR63, IFITM1, GYG2, CXCL2, SEMA4G, ZNF789, AMTN, SCD, TNFSF14, CST6, CFB, PGLYRP4, SAA4, LGALS9, NPAS2, TPM1, ST8SIA6, ARHGAP30, KPNA7, TNFAIP2, GOLGA7B, DRAM1, NKX6-1, HDAC9, CRTAC1, CDKN2B, PARP10, ITGA2, NFE2L3, GMPR, SPOCK2, TNFSF15, XAF1, PLAUR, AIF1L, ACOT1, CRISP2, IL1R2, FXYD6, FST, GDF6, SPDEF, TRIM22, RARRES1, PLEKHN1, SLC40A1, CXCL11, ALDH6A1, ABCC3, TSPAN2, CABP4, ATP6V0A4, ICAM1, CLDN1, ZBTB7C, TNFRSF19, SOX5, DNM3, KCNK2, ALDOC, CYP27C1, DCN, ETS1, TRPV3, COL4A2, CTSS, CD180, RGL3, FREM2, CSGALNACT1, BMAL2, RNF43, EID3, RASL10B, MET, JPH2, COL22A1, SAMHD1, TIAM2, IRAK2, TCIM, PDE5A, HERC6, B4GALNT2, RNASE1, CAPS, MX1, MNMIP1, H3C4, IDO1, CHTF18, H2AC8, LAMB1, AR, TCIRG1, POU5F1, CFP, ITGAM, CTSC, CNTN1, IL32, SCIN, SMAD9, APOL2, WNT10A, CAVIN3, LMO3, NALF1, MMP12, MUC1, KLHL29, ZNF860, SLC9A2, TGFBI, ITPKB, FAM50B, UBE2L6, PAX1, KCNB1, ARHGDIB, CCDC40, VMP1, GBP4, BNC1, BST2, TRANK1, NDRG2, PRSS21, TGM2, IL1RN, MAP3K13, EFNB3, CPNE4, SCRT1, AKNA, DKK1, ZEB1, NFKB2, TTLL10, ADA2, RPSA, HOXD1, PRSS41, ICAM4, ITGAV, TMEM98, TNFRSF1B, PI15, IFI44, NOD2, PILRB, MAP3K8, GPAT3, FHOD3, MROH7, SERINC4, H4C8, IGSF10, NPIPB5, H2BC11, FERMT3, PKD1L2, COL9A2, ANKRD37, MMP9, CIMAP3, SCNN1G, CNGA1, IL27RA, EGF, PDE1C, ITPRIPL2, HLF, IQGAP3, PBX1, MMP1, GPM6B, SERPINA1, SP140L, IKBKE, FAM180A, H3C7, MAFB, H3C11, SQOR, DRD4, AKAP19, SLC13A5, SBSPON, H2AC21, CXCR4, BIRC7, MMP2, CDH3, NCAM1, F13A1, ATP1B1, PRSS12, KIAA1549L, GBP2, MATN3, SH3GL3, TMEM139, DTX3L, TAP1, GLDC, FRMPD1, TNS4, H2AC4, MUC16, CDKN2C, FIGN, B4GAT1, BMF, BIK, IRF1, ST6GAL2, PDZD2, CYP2D6, CEP295NL, GFRA2, CPED1, STAT1, H2AC6, PTGS1, UPP1, IGFBP2, PTPRZ1, GBP5, RASSF2, LCN2, MOCOS, CCM2L, CXXC4, C1QL1, IFNAR2, GPR37L1, SLC2A6, ADGRF1, PPP1R1B, H2BC17, SLC12A2, IGFL1, NRP2, WIF1, CA2, FAM107A, CXCL8, C1QL2

Column: 41388_2026_4041_MOESM2_ESM.xlsx-PIM025-gene_name
Genes (252): PMP2, EBF3, MCAM, SCD, BHLHE40, TMPRSS3, OLFML2A, SH2D5, FABP7, IFIT1, MITF, CKB, LHB, ADAMTS9, SHISA4, HPSE2, LBP, PI3, ADCYAP1, CSRP2, NRN1, A4GALT, ANO4, ZNF488, AK5, PTX3, MYBPH, MYOZ1, GLUL, CRYAB, ISG15, FOXA1, SIX3, TRIM67, GBE1, COL11A2, MYB, KYNU, F3, LTBP2, WNT2, HS6ST3, PLEKHG1, PDE4B, FOS, ZC4H2, ENO2, CXCR4, MAPK8IP2, SH3TC2, DDX60L, ARHGAP40, CGB3, DLC1, P3H2, CXCL17, KLK7, MLKL, C6orf141, MATN3, HCK, GJB2, AKAP5, WNK4, FGF11, GAL, SEMA6A, IER3, PCP4, CRYM, HERC6, HRCT1, OSMR, CST6, B3GNT7, MOXD1, ITGA10, SUSD5, CSTB, PSORS1C2, PTGER3, NEUROG2, CXCL5, GPC6, CEBPD, ITGA1, PTHLH, LDLR, ADORA2A, SLC34A2, MAFF, S100P, BATF2, COLGALT2, RIGI, HSH2D, UNC13D, GJA5, TRIM10, SCN1B, HSPB2, ST18, SCD5, TBC1D2, BIRC3, IL2RA, CMPK2, BASP1, IFIT3, TMEM178B, MICAL2, LIPG, SERPINB9, SCG5, SYT8, C11orf52, TP53I11, TRIM15, USP2, ALDOB, LOXL1, SYNJ2, TSHZ2, SLC2A1, EGLN3, ADGRG3, FAM13C, PTGFR, IFIT2, PTGS2, TNFAIP2, KLK6, PTK6, PHF24, TGM5, ACSL6, TNIP3, KRT14, DSG1, SLC16A4, APELA, APLN, MX1, RASD1, CLEC2L, HRH1, CPVL, RSAD2, SDK2, INSIG1, CLEC2B, COL23A1, SEMA5B, DPYSL4, CXCL1, MRAP2, HYAL4, ITGA9, KCNB1, IRS2, FZD8, MYOT, SCIN, DOK1, ABCA13, HILPDA, FLVCR2, RUNX3, ST6GALNAC5, KLK8, DZANK1, TOX2, LOXL3, SHISA2, CTSV, TRAF3IP3, PDE4A, NUDT11, EHD4, SLCO4A1, TNFSF15, SPNS2, DNAH9, TLR7, PFKFB4, SLC16A6, PCBP3, AQP3, KLK10, NPR3, DGKI, FGF1, RASSF2, PDK1, TMC4, SERPINF2, BCL11B, EYA2, KRT86, ABCA1, NANOS1, ITIH6, KDR, KIRREL3, NDRG1, ERO1A, EDNRA, OLFM1, TNR, ITGA7, DHRS2, SOX6, IL6, CRCT1, GPR37L1, ABLIM3, TLR4, CXCL2, EPHA4, IL18, NR4A3, GPC3, TNFAIP3, TBX2, STC1, RSPO3, DCLK1, SHISAL1, LOX, PTGDS, IL17B, EIF4E1B, FGFBP1, STEAP1B, FAM162A, KLK5, CSNK1A1L, SOX11, KLHDC8A, CP, CBLB, ADM, MUC15, GPSM3, KIF19, SPTBN5, PTPRZ1, TNNI2, KRT81, BNIP3L, ANKRD37, GPR55

Column: 41388_2026_4041_MOESM2_ESM.xlsx-PIM040-gene_name
Genes (156): CCDC183, PDLIM2, ARL4C, ID2, EGR3, EFNA5, COL6A1, AHNAK, ERO1A, NTRK2, FZD8, VIM, S100A4, GSDMC, MAFB, CCN4, MST1, CREBRF, MMP12, NMB, ATP1B2, TNFSF9, MLPH, ICAM5, S100A2, LYPD1, GSTA1, VWDE, SLC25A25, P2RY1, PSG4, DEPP1, CCN2, EDN2, FN1, HERC3, AHNAK2, CHAC1, KDR, LRRN1, COL6A2, LAG3, IL18, GAL, CYP1A1, CHRD, APOLD1, FOXJ1, ADM, SLC16A3, PLK5, DNER, HSPA2, PPDPFL, FAM43A, ABLIM3, C5orf46, GALC, RIMKLA, TGFB2, EGR1, RASSF2, RUNX2, ID1, G0S2, CDKN1C, COL1A1, SESN2, FECH, PDE4C, DLL4, NFATC4, FOSB, FBXO2, DKK1, DNAH12, TAMALIN, PRELID2, IRS1, LYN, FANK1, RASAL3, DDIT4L, SLC28A1, MAFA, SGCE, PFKP, RBMS3, RAB20, BIRC3, SHC2, POU3F1, ADGRF1, WDR54, WIPI1, TFPI2, IER2, RORA, KRT17, LRRC4, PHKG1, OBSL1, PFKFB3, TNFRSF10D, ARHGEF17, ANGPTL4, PLEKHA2, HSPA6, GAD1, LCN2, SPAG4, GADD45A, RGS16, TACC1, SCRT1, LHFPL7, INSM2, ESPN, FAM110C, LDLR, LRP1, BTBD19, GADD45G, ALAS2, CSNK1A1L, SPNS2, IRS2, LGALS1, ANO4, MAP10, PLEKHH2, SFXN3, SLITRK6, ABCC3, RND1, IGFBP5, CACNA1B, ATP2B4, PCDH10, TCN1, AZIN2, ACE, HBB, ENO2, OVOL1, CA3, ACY3, IGFBP3, ELF3, ELAVL3, ZFP36, IRF1, EGR2, OSCP1, CDH5, SNCA

Column: 41388_2026_4041_MOESM2_ESM.xlsx-PIM137-gene_name
Genes (58): SPRR2D, SELE, EDN2, DDX60L, IFI6, IFI44, DNASE1L3, LGALS9, HERC6, TRIM22, TCIM, IFIT3, OAS1, CMPK2, CXCL10, PRKG2, ISG15, EYA1, HSH2D, RSAD2, CHRM3, PCP4L1, SLC6A14, FGFBP1, WFDC2, LGALS12, MX1, LAMP3, TRANK1, PRIMA1, RASGRP1, IFI44L, TMEM213, CLEC3B, SAMD9, RIGI, IFI27, KLHDC7B, BARX1, IFIH1, XAF1, OAS2, DDX60, NIBAN1, KRT1, IFIT2, OAS3, HES2, USP18, CCL5, SCARA3, IDO1, KRT4, OASL, KLK11, IFIT1, SAMD9L, PELI2

Column: 41388_2026_4041_MOESM2_ESM.xlsx-PIM242-gene_name
Genes (56): THEMIS2, JAM2, LBH, PPP1R1A, SMIM10L2A, EFR3B, ROR2, ADAMTS1, IRF8, PFKFB4, AKAP19, TIPE3, GPAT3, ANKRD37, ABCA1, CA9, POU2AF3, ACTG2, SPAG4, NTRK2, PPFIA4, ALDOC, LYPD1, APLN, GLIS3, SLC28A1, PLIN4, WDR54, CHRDL1, ADGRB1, SCARA5, HMOX1, DDIT3, ENO2, ADAMTS6, FOS, SCD, IL12A, DACH2, INSYN1, CA6, TSHR, KRT75, PLA2G7, P4HA1, ADAM22, SLC16A14, SYT11, PTPN22, CCDC152, EGR3, CAMK1D, DKK1, GLI3, PTHLH, NDRG1

Column: 41388_2026_4041_MOESM2_ESM.xlsx-PIM300-gene_name
Genes (171): TMEM40, ADH1B, S100P, NR1H4, COL8A1, IGSF9B, OAS1, DLX2, VGF, EDN3, ISG15, KBTBD11, LGALS7B, EVA1A, DOK7, TRERF1, EXTL1, DISP2, CPA4, ADCYAP1R1, FMO2, TMEFF1, CBARP, CD69, TMEM238, SERPINB3, DIO3, IGF2, OSR1, WNT10A, RNF225, PLAT, MYH15, CD68, DOK6, IQGAP2, PRR27, UGT2B11, VIPR2, ATP4A, ABCA12, LHX9, KCNJ16, SLC4A10, S100A7, CLEC4D, CST6, CCDC166, ATP12A, NOTUM, NPHS1, CATSPERQ, CA11, CFI, KRT1, CAMK2N1, MMP9, HS6ST3, KRTDAP, METRN, SERPINA1, ADAMTS20, LYZ, PSORS1C2, FN1, PAX5, AOC3, IFI35, C6orf15, IGLL5, THEMIS, PLEKHS1, ADGRF4, PLAAT4, DRP2, EMCN, GJC2, GALNT15, ANKDD1B, SLAMF9, MOB4, TRAF3IP3, C4BPA, PFKFB1, NRP1, IL4I1, AGR2, COL7A1, ABCC3, ASGR1, ACP3, HSD11B2, ANO4, TERT, GLYATL2, PIK3R6, MISP, NXPE1, ARPC4-TTLL3, SOD2, P2RX5, S100A3, DPP10, SLC9A4, NR2E1, RFLNB, SRPX2, NCAM2, SLC17A9, CRISP3, ADAMTS5, CCNP, LFNG, CDSN, CWH43, ARC, SLC30A2, IGFL1, CRISP2, PDE8B, HGF, NOS2, ITGB5, L1CAM, HEPHL1, COL24A1, FAM107A, GJA5, ST6GAL2, OR2B6, CTTNBP2, CRHR1, CXCL3, CCND2, TNIP3, HLA-DRA, IGFL3, ASIC4, GJB5, SCGB3A1, TMEM71, CYP2W1, SCNM1, AQP9, NPW, CSN3, NPB, KRT6A, IFITM1, HSPB1, ANGPTL7, PTAFR, UCN2, SLC34A2, SLC26A7, SNCA, ID3, SLC13A2, ABLIM3, KCNK9, PIGR, SCGB3A2, COL13A1, DNASE1L2, MICB, HECW1, PHACTR3, HOXA13, HAP1, CD163, KCNAB1

Column: 41388_2026_4041_MOESM3_ESM.xlsx-raw-transformed_data-heatmap-FC-geneid
Genes (99): CSF3R, CSF1R, TNFRSF6B, TNFSF18, TNFRSF12A, OSMR, TNFRSF4, IL22RA1, TNFSF13B, IL18, FLT1, IL7R, IL11, TNFRSF1B, CXCL3, IFNAR2, VEGFD, CCL26, TGFBR2, IL20RA, IL18R1, TNFRSF9, IFNL1, TNFRSF10A, TNFRSF10B, EDAR, CSF2, CLCF1, TGFB2, CXCR4, IL12RB1, BMP2, TNFSF9, CCL22, IL1A, IL6, LTB, EGF, IL23A, TNFSF15, MET, CCR1, IL20RB, LTA, CX3CL1, CCL20, IFNB1, KITLG, CCL17, LIFR, CXCL11, TNFRSF14, PDGFB, TNF, CSF2RB, TNFRSF21, CXCL12, CCL3, CXCL2, CXCL5, CCR5, IFNL2, CXCL8, CCL28, INHBA, CXCL6, IL15RA, IFNGR2, CCL2, CCL5, PDGFRB, TNFSF10, CXCL1, KDR, LIF, IL15, TNFSF13, CXCL16, EPOR, CSF1, CSF3, AMH, IL19, IL7, CCL4, IFNL3, FAS, RELT, TNFSF14, TNFRSF25, CXCL10, CSF2RA, IL2RA, TNFRSF11B, VEGFC, IL4R, CCL8, IL2RG, IFNGR1
